Paper: PMC9251050
Gene lists read by software from the paper's tables and supplementary files (Rummagene). Names were converted to human gene symbols, whatever the organism studied; row order is not kept.

Column: CPR-55-e13274-s001.xlsx-U4-Unnamed_5
Caption: First, we analyzed mtDNA mutations in one iPSC line (iPSC1) for each subject (Tables **[Link]**)  TABLE S3 mtDNA mutations in UCB subjects (Excel file)  Click here for additional data file
Genes (10): MT-ND6, MT-ATP8, MT-ND1, MT-ATP6, MT-ND2, MT-ND5, MT-ND4, MT-ND3, MT-CO1, MT-CO3

Column: CPR-55-e13274-s003.xlsx-E3-Unnamed_7
Caption: TABLE S4 mtDNA mutations in elderly subjects (Excel file)  Click here for additional data file
Genes (10): MT-ND6, MT-CO2, MT-CO3, MT-ND1, MT-ND3, MT-ND5, MT-CO1, MT-ATP6, MT-ND2, MT-ND4

Column: CPR-55-e13274-s005.xlsx-S10-Unnamed_5
Caption: and their heteroplasmy of mt14319T>C mutation was analyzed (Figures 4A and S1A, and Table **S5**)  TABLE S5 mtDNA mutations in the subjects with sporadic Alzheimer's disease (Excel file)  Click here for additional data file
Genes (10): MT-ND2, MT-CO2, MT-ND4, MT-ND1, MT-ND3, MT-CO3, MT-ATP6, MT-ND5, MT-ND4L, MT-CO1

Column: CPR-55-e13274-s005.xlsx-S12-Unnamed_6
Genes (13): MT-ND2, MT-CO3, MT-CO1, MT-ND6, MT-ATP8, MT-CO2, TBXT, MT-ND1, MT-ND4L, MT-ND5, MT-ND4, MT-ND3, MT-ATP6
